Paper: PMC7408494
Gene lists read by software from the paper's tables and supplementary files (Rummagene). Names were converted to human gene symbols, whatever the organism studied; row order is not kept.

Column: mmc3.xlsx-Supplemental_Data_S2-Data_S2_Input_gene_list_to_construct_3D_proteome_network_related_to_Table_1_Figure_3_Figure_S3_and_Table_S2
Caption: regulated (Figure 3) and correlated with muscle growth are listed as an input file (**Data S2**)  Data S2. Input Gene List to Construct 3D Proteome Network, Related to Figures 3 and S3, Table 1, and Table S2
Genes (140): ALAS1 APLNR APOO ARHGDIB ARHGEF9 ARRB1 ATL2 ATP5MC1 ATP5MC3 ATP5MK ATRNL1 BACE2 BCAT2 BLTP1 C1orf54 C6orf136 CAMKK2 CARNS1 CAVIN3 CCDC32 CD55 CDH13 CNOT7 COL15A1 COLGALT1 COMMD10 COPB2 COQ10A COX7A2 CYCS DENND2A DLC1 EDNRB EGFLAM EPG5 ETS1 EXT1 FADS2 FARP1 FILIP1 FKBP1A FMNL3 FOXO3 FRAS1 GLRX GM2A GOT1 GOT2 GPATCH8 GPC4 GPI GUCY1A2 HNRNPU HSPG2 ING4 IRAK2 ITM2A ITPKB KAZALD1 KDM7A KDR LDHA LDHD LONRF3 LSM4 LYNX1 MAN2B1 MBNL1 MPP1 MRPL34 MSL3 MTMR1 MXRA5 MYPN N4BP2L2 NDUFB8 NDUFS2 NID2 NNT NRP1 OXNAD1 PARP3 PCDH17 PCDHGA8 PDP1 PDZD2 PGAP2 PIR PLA2G12A PLXND1 PNRC1 POLE4 PPARGC1A PPIF PPM1J PPP2R2A PRDX1 PREPL PRKAA2 PRXL2A RAB33A RANBP2 RYR1 S1PR3 SEPTIN8 SIPA1L2 SIX4 SLC16A1 SLC25A12 SLC9C1 SMG1 SMOC2 SUMO4 SVIP TBC1D8 TBCB TEAD2 TECR TIE1 TM4SF18 TMEM126A TMEM144 TMEM64 TP53INP2 TPI1 TRAK2 TRIM33 TRPT1 TSPAN18 TSPYL2 TTYH3 UQCC2 URM1 VPS13A WARS1 WDR74 WIPI1 YPEL5 ZCCHC9 ZNF707
